Paper: PMC12096503
Source: Rummagene, which extracts columns of genes from supplementary tables. Genes are given as human symbols even where the study used another organism, and not in the table's order.

Column: 40035_2025_485_MOESM1_ESM.pdf-8-Unnamed_0
Genes (21): A1BG AAMDC AARSD1 ABCA2 ABHD14B ABL1 ABO ABRAXAS2 ACAA1 ACADM ACADSB ACAN ACE ACE2 ACHE ACOT13 ACOX1 ACP1 ACP5 ACP6 ACRBP

Column: 40035_2025_485_MOESM1_ESM.pdf-9-ACRV1
Genes (24): ACSL1 ACTA2 ACTN2 ACTN4 ACVRL1 ACY1 ACY3 ACYP1 ADA ADA2 ADAM12 ADAM15 ADAM22 ADAM23 ADAM8 ADAM9 ADAMTS1 ADAMTS13 ADAMTS15 ADAMTS16 ADAMTS4 ADAMTS8 ADAMTSL2 ADAMTSL4

Column: 40035_2025_485_MOESM1_ESM.pdf-10-ADAMTSL5
Genes (24): ADCYAP1R1 ADD1 ADGRB3 ADGRD1 ADGRE1 ADGRE2 ADGRE5 ADGRF5 ADGRG1 ADGRG2 ADGRV1 ADH1B ADH4 ADIPOQ ADM ADRA2A AFAP1 AFM AFP AGBL2 AGER AGR2 AGR3 AGRN

Column: 40035_2025_485_MOESM1_ESM.pdf-11-AGRP
Genes (24): AGT AGXT AHCY AHNAK AHNAK2 AHSA1 AHSG AHSP AIDA AIF1 AIF1L AIFM1 AK1 AK2 AKAP12 AKR1B1 AKR1B10 AKR1C4 AKR7L AKT1S1 AKT2 AKT3 ALCAM ALDH1A1

Column: 40035_2025_485_MOESM1_ESM.pdf-12-ALDH2
Genes (23): ALDH3A1 ALDH5A1 ALMS1 ALPI ALPP AMBN AMBP AMDHD2 AMFR AMIGO1 AMIGO2 AMN AMOT AMOTL2 AMPD3 AMY2A AMY2B ANG ANGPT1 ANGPT2 ANGPTL1 ANGPTL2 ANGPTL3

Column: 40035_2025_485_MOESM1_ESM.pdf-13-ANGPTL4
Genes (23): ANGPTL7 ANK2 ANKMY2 ANKRA2 ANKRD54 ANPEP ANXA1 ANXA10 ANXA11 ANXA2 ANXA3 ANXA4 ANXA5 AOC1 AOC3 AP1G2 AP2B1 AP3B1 AP3S2 APBB1IP APCS APEX1 APLP1

Column: 40035_2025_485_MOESM1_ESM.pdf-14-APOA1
Genes (24): APOA2 APOA4 APOB APOBR APOC1 APOD APOE APOF APOH APOL1 APOM APP APPL2 APRT ARAF AREG ARF6 ARFIP1 ARG1 ARG2 ARHGAP1 ARHGAP25 ARHGAP30 ARHGAP45

Column: 40035_2025_485_MOESM1_ESM.pdf-15-ARHGAP5
Genes (24): ARHGEF1 ARHGEF10 ARHGEF12 ARHGEF5 ARID3A ARID4B ARL13B ARL2BP ARMCX2 ARNT ARSA ARSB ART3 ART5 ARTN ASAH1 ASAH2 ASGR1 ASGR2 ASPN ASPSCR1 ASRGL1 ASS1 BMAL1

Column: 40035_2025_485_MOESM1_ESM.pdf-16-ATF2
Genes (24): ATF4 ATG16L1 ATG4A ATOX1 ATP1B1 ATP1B2 ATP1B3 ATP1B4 ATP2B4 ATP5F1D ATP5IF1 ATP5PO ATP6AP2 ATP6V1D ATP6V1F ATP6V1G1 ATP6V1G2 ATRAID ATRN ATXN10 ATXN2 ATXN2L ATXN3 AXIN1

Column: 40035_2025_485_MOESM1_ESM.pdf-17-AXL
Genes (24): AZI2 AZU1 B2M B3GAT3 B3GNT7 B4GALT1 B4GAT1 BABAM1 BACC1 BACH1 BAG3 BAG4 BAG6 BAIAP2 BAMBI BANK1 BATF BAX BCAM BCAN BCAT1 BCAT2 BCHE BCL2

Column: 40035_2025_485_MOESM1_ESM.pdf-18-BCL2L1
Genes (24): BCL2L11 BCL2L15 BCL7A BCL7B BCR BDNF BECN1 BEX3 BGLAP BGN BHLHE40 BHMT2 BID BIN2 BIRC2 BLMH BLNK BLOC1S2 BLOC1S3 BLVRB BMP10 BMP4 BMP6 BMPER

Column: 40035_2025_485_MOESM1_ESM.pdf-19-BNIP2
Genes (23): BNIP3L BOC BOLA1 BPIFA2 BPIFB1 BPIFB2 BRAP BRD1 BRD2 BRD3 BRDT BRK1 BRME1 BRSK2 BSG BSND BST1 BST2 BTC BTD BTLA BTN1A1 BTN2A1

Column: 40035_2025_485_MOESM1_ESM.pdf-20-BTN3A2
Genes (23): C19orf12 C1GALT1C1 C1QA C1QBP C1QL2 C1QTNF1 C1QTNF5 C1QTNF6 C1QTNF9 C1R C1RL C1S C2 C2CD2L C2orf69 C3 C4BPB C5 C7 C8B C9 C9orf40 CHLSN

Column: 40035_2025_485_MOESM1_ESM.pdf-21-CA1
Genes (24): CA11 CA12 CA13 CA14 CA2 CA3 CA4 CA5A CA6 CA7 CA8 CA9 CABP2 CACNA1C CACNA1H CACNB1 CACNB3 CACYBP CADPS CALB1 CALB2 CALCA CALCB CALCOCO1

Column: 40035_2025_485_MOESM1_ESM.pdf-22-CALCOCO2
Genes (24): CALY CAMKK1 CAMLG CAMSAP1 CANT1 CAPG CAPN3 CAPS CARHSP1 CASC3 CASP1 CASP10 CASP2 CASP3 CASP4 CASP7 CASP8 CASP9 CASQ2 CAT CBLIF CBLN1 CBLN4 CBS

Column: 40035_2025_485_MOESM1_ESM.pdf-23-CBX2
Genes (24): CC2D1A CCAR2 CCDC134 CCDC28A CCDC50 CCDC80 CCER2 CCL11 CCL13 CCL14 CCL15 CCL16 CCL17 CCL18 CCL19 CCL2 CCL20 CCL21 CCL22 CCL23 CCL24 CCL25 CCL26 CCL27

Column: 40035_2025_485_MOESM1_ESM.pdf-24-CCL28
Genes (24): CCL3 CCL4 CCL5 CCL7 CCL8 CCN1 CCN2 CCN3 CCN4 CCN5 CCND2 CCNE1 CCS CCT5 CD101 CD109 CD14 CD160 CD163 CD164 CD164L2 CD177 CD1C CD2

Column: 40035_2025_485_MOESM1_ESM.pdf-25-CD200
Genes (24): CD200R1 CD207 CD209 CD22 CD226 CD244 CD248 CD27 CD274 CD276 CD28 CD2AP CD300A CD300C CD300E CD300LF CD300LG CD302 CD33 CD34 CD36 CD38 CD3D CD3E

Column: 40035_2025_485_MOESM1_ESM.pdf-26-CD3G
Genes (24): CD4 CD40 CD40LG CD46 CD48 CD5 CD55 CD58 CD59 CD5L CD6 CD63 CD69 CD7 CD70 CD72 CD74 CD79B CD80 CD82 CD83 CD84 CD86 CD8A

Column: 40035_2025_485_MOESM1_ESM.pdf-27-CD93
Genes (24): CD99 CD99L2 CDA CDAN1 CDC123 CDC25A CDC26 CDC27 CDC37 CDC42BPB CDCP1 CDH1 CDH15 CDH17 CDH2 CDH22 CDH23 CDH3 CDH4 CDH5 CDH6 CDHR1 CDHR2 CDHR5

Column: 40035_2025_485_MOESM1_ESM.pdf-28-CDK1
Genes (24): CDK5RAP3 CDKL5 CDKN1A CDKN2D CDNF CDON CDSN CEACAM1 CEACAM16 CEACAM18 CEACAM19 CEACAM20 CEACAM21 CEACAM3 CEACAM5 CEACAM6 CEACAM8 CEBPA CEBPB CELA2A CELA3A CELSR2 CEMIP2 CEND1

Column: 40035_2025_485_MOESM1_ESM.pdf-29-CENPF
Genes (24): CEP112 CEP152 CEP164 CEP170 CEP20 CEP290 CEP350 CEP43 CEP85 CERT1 CES1 CES2 CES3 CETN2 CETN3 CFB CFC1 CFD CFH CFHR2 CFHR4 CFHR5 CFI CPAP

Column: 40035_2025_485_MOESM1_ESM.pdf-30-CFP
Genes (24): CGA CGB8 CGN CGREF1 CHAC2 CHAD CHCHD10 CHCHD6 CHEK2 CHGA CHGB CHI3L1 CHIT1 CHL1 CHM CHMP1A CHMP6 CHP1 CHRDL1 CHRDL2 CHRM1 CIAPIN1 CILP CINP

Column: 40035_2025_485_MOESM1_ESM.pdf-31-CIRBP
Genes (24): CIT CKAP4 CKB CLASP1 CLC CLEC10A CLEC11A CLEC12A CLEC14A CLEC1A CLEC1B CLEC2L CLEC3B CLEC4A CLEC4C CLEC4D CLEC4G CLEC4M CLEC5A CLEC6A CLEC7A CLGN CLIC5 MT1B

Column: 40035_2025_485_MOESM1_ESM.pdf-32-CLINT1
Genes (24): CLIP2 CLMP CLNS1A CLPP CLPS CLSPN CLSTN1 CLSTN2 CLSTN3 CLTA CLU CLUL1 CMC1 CMIP CNDP1 CNGB3 CNP CNPY2 CNPY4 CNST CNTF CNTN1 CNTN2 CNTN3

Column: 40035_2025_485_MOESM1_ESM.pdf-33-CNTN4
Genes (24): CNTN5 CNTNAP2 CNTNAP4 COCH COL15A1 COL18A1 COL1A1 COL24A1 COL28A1 COL2A1 COL3A1 COL4A1 COL4A4 COL5A1 COL6A3 COL9A1 COL9A2 COLEC12 COMMD1 COMMD9 COMP COMT COPB2 COPE

Column: 40035_2025_485_MOESM1_ESM.pdf-34-COQ7
Genes (24): CORO1A CORO6 COX5B COX6B1 CPA1 CPA2 CPA4 CPB1 CPB2 CPE CPLX2 CPM CPOX CPPED1 CPQ CPTP CPVL CPXM1 CPXM2 CR1 CR2 CRACR2A CRADD CREB3

Column: 40035_2025_485_MOESM1_ESM.pdf-35-CREBZF
Genes (24): CREG1 CRELD1 CRELD2 CRH CRHBP CRHR1 CRIM1 CRIP2 CRISP2 CRISP3 CRKL CRLF1 CRNN CRTAC1 CRTAM CRTAP CRX CRYBB1 CRYBB2 CRYGD CRYM CRYZL1 CSDE1 CSF1

Column: 40035_2025_485_MOESM1_ESM.pdf-36-CSF1R
Genes (23): CSF2 CSF2RA CSF2RB CSF3 CSF3R CSH1 CSNK1D CSNK2A1 CSPG4 CSPG5 CSRP3 CST1 CST3 CST5 CST6 CST7 CSTB CTBS CTF1 CTHRC1 CTLA4 CTNNA1 CTRB1

Column: 40035_2025_485_MOESM1_ESM.pdf-37-CTRC
Genes (24): CTRL CTSB CTSC CTSD CTSE CTSF CTSH CTSL CTSO CTSS CTSV CTSZ CUZD1 CWC15 CX3CL1 CXADR CXCL1 CXCL10 CXCL11 CXCL12 CXCL13 CXCL14 CXCL16 CXCL17

Column: 40035_2025_485_MOESM1_ESM.pdf-38-CXCL3
Genes (24): CXCL5 CXCL6 CXCL8 CXCL9 CYB5A CYB5R2 CYP24A1 CYTH3 CYTL1 DAAM1 DAB2 DAG1 DAND5 DAPK2 DAPP1 DARS1 DBH DBI DBN1 DBNL DCBLD2 DCC DCDC2C DCLRE1C

Column: 40035_2025_485_MOESM1_ESM.pdf-39-DCN
Genes (22): DCTD DCTN1 DCTN2 DCTN6 DCTPP1 DCUN1D1 DCUN1D2 DCXR DDA1 DDAH1 DDC DDHD2 DDI2 DDR1 DDT DDX1 DDX25 DDX39A DDX4 DDX53 DECR1 RIGI

Column: 40035_2025_485_MOESM1_ESM.pdf-40-Unnamed_0
Genes (20): DEFB116 DEFB118 DENND2B DENR DFFA DGCR6 DGKA DGKZ DHODH DHPS DHRS4L2 DIABLO DIPK1C DIPK2B DKK1 DKK3 DKK4 DKKL1 DLG4 DLGAP5

Column: 40035_2025_485_MOESM1_ESM.pdf-41-DLK1
Genes (24): DLL1 DLL4 DMD DMP1 DNAJA1 DNAJA2 DNAJA4 DNAJB1 DNAJB14 DNAJB2 DNAJB6 DNAJB8 DNAJC21 DNAJC6 DNAJC9 DNER DNLZ DNM1 DNM3 DNMBP DNPEP DNPH1 DOC2B DOCK9

Column: 40035_2025_485_MOESM1_ESM.pdf-42-DOK1
Genes (23): DOK2 DPEP1 DPEP2 DPP10 DPP4 DPP6 DPP7 DPT DPY30 DRAXIN DRG2 DSC2 DSCAM DSG2 DSG3 DSG4 DTD1 DTNB DTX2 DTX3 DTYMK DUOX2 DUSP29

Column: 40035_2025_485_MOESM1_ESM.pdf-43-DUSP3
Genes (23): DRC8 DUT DXO DYNC1H1 DYNLT1 DYNLT3 EBAG9 ECE1 ECHDC3 ECHS1 ECI2 ECM1 ECSCR EDA2R EDAR EDDM3B EDEM2 EDF1 EDIL3 EDN1 EDNRB EEF1D EFCAB14

Column: 40035_2025_485_MOESM1_ESM.pdf-44-EFEMP1
Genes (24): EFHD1 EFNA1 EFNA4 EFNB2 EGF EGFL7 EGFLAM EGFR EGLN1 EHBP1 EHD3 EIF1AX EIF2AK2 EIF2AK3 EIF2S2 EIF4B EIF4E EIF4EBP1 EIF4G1 EIF4G3 EIF5 EIF5A ELAC1 ELAVL4

Column: 40035_2025_485_MOESM1_ESM.pdf-45-ELN
Genes (24): ELOA ELOB ENAH ENDOU ENG ENO1 ENO2 ENO3 ENOPH1 ENOX2 ENPEP ENPP2 ENPP5 ENPP6 ENPP7 ENSA ENTPD2 ENTPD5 ENTPD6 ENTR1 EP300 EPB41L5 EPCAM EPGN

Column: 40035_2025_485_MOESM1_ESM.pdf-46-EPHA1
Genes (23): EPHA10 EPHA2 EPHA4 EPHB4 EPHB6 EPHX2 EPN1 EPO EPPK1 EPS8L2 ERBB2 ERBB3 ERBB4 ERBIN ERC2 ERCC1 EREG ERI1 ERMAP ERN1 ERP29 ERP44 ESAM

Column: 40035_2025_485_MOESM1_ESM.pdf-47-ESM1
Genes (24): ESPL1 ESR1 ESYT2 EVI2B EVI5 EVPL EXOSC10 EXTL1 EZR F10 F11 F11R F12 F13B F2 F2R F3 F7 F9 FABP1 FABP2 FABP3 FABP4 FABP5

Column: 40035_2025_485_MOESM1_ESM.pdf-48-FABP6
Genes (24): ARB2A FABP9 FADD FAM13A FAM171A2 FAM171B FAM20A FAM3B FAM3C FAM3D FAP FARSA FAS FASLG FBLN2 FBN2 FBP1 FCAMR FCAR FCER1A FCER2 FCGR2A FCGR2B FCGR3B

Column: 40035_2025_485_MOESM1_ESM.pdf-49-FCN1
Genes (24): FCN2 FCRL1 FCRL2 FCRL3 FCRL5 FCRL6 FCRLB FDX1 FDX2 FEN1 FES FETUB FGA FGD3 FGF12 FGF16 FGF19 FGF2 FGF20 FGF21 FGF23 FGF3 FGF5 FGF6

Column: 40035_2025_485_MOESM1_ESM.pdf-50-FGF7
Genes (24): FGF9 FGFBP1 FGFBP2 FGFBP3 FGFR2 FGFR4 FGL1 FGR FH FHIP2A FHIT FIS1 FKBP14 FKBP1B FKBP4 FKBP5 FKBP7 FKBPL FLI1 FLRT2 FLT1 FLT3 FLT3LG FLT4

Column: 40035_2025_485_MOESM1_ESM.pdf-51-FMNL1
Genes (24): FMR1 FN1 FNDC1 FNTA FOLH1 FOLR1 FOLR2 FOLR3 FOS FOSB FOXJ3 FOXO1 FOXO3 FRMD4B FRMD7 FRZB FSHB FST FSTL1 FSTL3 FTCD FUCA1 FUOM FURIN

Column: 40035_2025_485_MOESM1_ESM.pdf-52-FUS
Genes (23): FUT1 FUT8 FXN FXYD5 FYB1 FZD10 FZD8 GABARAP GABARAPL1 GABRA4 GAD1 GAD2 GADD45B GADD45GIP1 GAGE2A GAL GALNT10 GALNT2 GALNT3 GALNT5 GALNT7 GAMT GAPDH

Column: 40035_2025_485_MOESM1_ESM.pdf-53-GART
Genes (24): GAS2 GAS6 GASK1A GAST GATA3 GATD3 GBA1 GBP1 GBP2 GBP4 GBP6 GC GCC1 GCG GCHFR GCLM GCNT1 GDF15 GDF2 GDNF GET3 GFAP GFER GFOD2

Column: 40035_2025_485_MOESM1_ESM.pdf-54-GFRA1
Genes (24): GFRA2 GFRA3 GFRAL GGA1 GGACT GGCT GGH GGT1 GGT5 GH1 GH2 GHR GHRHR GHRL GID8 GIGYF2 GIMAP7 GIMAP8 GIP GIPC2 GIPC3 GIPR GIT1 GJA8

Column: 40035_2025_485_MOESM1_ESM.pdf-55-GKN1
Genes (24): GLA GLB1 GLI2 GLO1 GLOD4 GLP1R GLRX GLRX5 GLT8D2 GLYR1 GM2A GMFG GMPR GMPR2 GNAS GNE GNGT1 GNLY GNPDA1 GNPDA2 GOLGA3 GOLM2 GOPC GORASP2

Column: 40035_2025_485_MOESM1_ESM.pdf-56-GOT1
Genes (24): GP1BA GP1BB GP2 GP5 GP6 GPA33 GPC1 GPC5 GPD1 GPHA2 GPI GPIHBP1 GPKOW GPNMB GPR101 GPR158 GPR15LG GPR37 GPRC5C GRAP2 GRHPR GRIK2 GRIN2B GRK5

Column: 40035_2025_485_MOESM1_ESM.pdf-57-GRN
Genes (24): GRP GRPEL1 GRSF1 GSAP GSN GSR GSTA1 GSTA3 GSTM4 GSTP1 GSTT2B GTF2IRD1 GTPBP2 GUCA2A GUCY2C GUK1 GUSB GYS1 GZMA GZMB GZMH H2AP HADH HAGH

Column: 40035_2025_485_MOESM1_ESM.pdf-58-HAO1
Genes (23): HARS1 HAVCR1 HAVCR2 HBEGF HBQ1 HBZ HCLS1 HDAC8 HDAC9 HDDC2 HDGF HDGFL2 HEBP1 HEG1 HEPACAM2 HEPH HEXIM1 HGF HGFAC HGS HHEX HIF1A HIP1

Column: 40035_2025_485_MOESM1_ESM.pdf-59-HIP1R
Genes (21): HJV HK2 HMBS HMCN2 HMGCL HMGCS1 HMMR HMOX1 HMOX2 HNF1A HNMT HNRNPK HNRNPUL1 HPCAL1 HPGDS HPSE HRAS HRC HRG HS1BP3 HS3ST3B1

Column: 40035_2025_485_MOESM1_ESM.pdf-60-HS6ST1
Genes (24): HS6ST2 HSBP1 HSD11B1 HSD17B14 HSD17B3 HSDL2 HSP90B1 HSPA1A HSPA2 HSPB1 HSPB6 HSPG2 HTR1A HTR1B HTRA2 HYAL1 HYOU1 ICA1 ICAM1 ICAM2 ICAM3 ICAM4 ICAM5 ICOSLG

Column: 40035_2025_485_MOESM1_ESM.pdf-61-ID4
Genes (24): IDI2 IDO1 IDS IDUA IFI30 IFIT1 IFIT3 IFNAR1 IFNG IFNGR1 IFNGR2 IFNL1 IFNL2 IFNLR1 IFNW1 IFT20 IGBP1 IGDCC3 IGDCC4 IGF1R IGF2BP3 IGF2R IGFBP1 IGFBP2

Column: 40035_2025_485_MOESM1_ESM.pdf-62-IGFBP3
Genes (22): IGFBP4 IGFBP6 IGFBP7 IGFBPL1 IGFL4 IGHMBP2 IGLON5 IGSF21 IGSF3 IGSF8 IGSF9 IKBKG IKZF2 IL10 IL10RA IL10RB IL11 IL12B IL12RB1 IL12RB2 IL13 IL13RA1

Column: 40035_2025_485_MOESM1_ESM.pdf-63-IL13RA2
Genes (24): IL15 IL15RA IL16 IL17A IL17C IL17D IL17F IL17RA IL17RB IL18 IL18BP IL18R1 IL18RAP IL19 IL1A IL1B IL1R1 IL1R2 IL1RAP IL1RN IL2 IL20 IL33R IL36R

Column: 40035_2025_485_MOESM1_ESM.pdf-64-IL20RA
Genes (24): IL20RB IL21R IL22 IL22RA1 IL24 IL25 IL2RA IL2RB IL2RG IL3 IL31 IL31RA IL32 IL33 IL34 IL36A IL36G IL3RA IL4 IL4R IL5 IL5RA IL6 IL6R

Column: 40035_2025_485_MOESM1_ESM.pdf-65-IL6ST
Genes (24): IL7 IL7R IL9 ILKAP IMMT IMPA1 IMPACT IMPG1 ING1 INHBB INHBC INPP1 INPP5D INPP5J INPPL1 INSL3 INSL4 INSL5 INSR IPCEF1 IQGAP2 IRAG2 IRAK1 IRAK4

Column: 40035_2025_485_MOESM1_ESM.pdf-66-ISLR2
Genes (24): ISM1 ISM2 IST1 ITGA11 ITGA2 ITGA5 ITGA6 ITGAL ITGAM ITGAV ITGAX ITGB1 ITGB1BP1 ITGB1BP2 ITGB2 ITGB5 ITGB6 ITGB7 ITGBL1 ITIH1 ITIH3 ITIH4 ITIH5 ITM2A

Column: 40035_2025_485_MOESM1_ESM.pdf-67-ITPA
Genes (24): ITPR1 ITPRIP IVD IZUMO1 JAM2 JAM3 JCHAIN JMJD1C JPT2 JUN KAZALD1 KAZN KCNC4 KCNH2 KCNIP4 KCTD5 KDM3A KDR KEL KHDC3L KHK KIAA0319 KIAA1549 KIAA1549L

Column: 40035_2025_485_MOESM1_ESM.pdf-68-KIAA2013
Genes (24): KIF1C KIF20B KIF22 KIFBP KIR2DL2 KIR2DL3 KIR2DS4 KIR3DL1 KIR3DL2 KIRREL1 KIRREL2 KIT KITLG KLB KLF4 KLHL41 KLK1 KLK10 KLK11 KLK12 KLK13 KLK14 KLK15 KLK3

Column: 40035_2025_485_MOESM1_ESM.pdf-69-KLK4
Genes (24): KLK6 KLK7 KLK8 KLKB1 KLRB1 KLRC1 KLRD1 KLRF1 KLRK1 KRT14 KRT17 KRT18 KRT19 KRT5 KRT6C KRT8 KYAT1 KYNU L1CAM L3HYPDH LACRT LACTB2 LAG3 LAIR1

Column: 40035_2025_485_MOESM1_ESM.pdf-70-LAIR2
Genes (24): C6orf58 LAMA1 LAMA4 LAMB1 LAMP1 LAMP2 LAMP3 LAMTOR5 LAP3 LARP1 LAT LAT2 LATS1 LAYN LBP LBR LCAT LCN15 LCN2 LCP1 LDLR LDLRAP1 LECT2 LEFTY2

Column: 40035_2025_485_MOESM1_ESM.pdf-71-LELP1
Genes (23): LEO1 LEP LEPR LETM1 LGALS1 LGALS3 LGALS3BP LGALS4 LGALS8 LGALS9 LGMN LHB LHPP LIF LIFR LILRA2 LILRA3 LILRA4 LILRA5 LILRA6 LILRB1 LILRB2 LILRB4

Column: 40035_2025_485_MOESM1_ESM.pdf-72-LILRB5
Genes (24): LIPF LMNB1 LMNB2 LMOD1 LMOD2 LONP1 LPA LPCAT2 LPL LPO LPP LRCH4 LRFN2 LRG1 LRIG1 LRIG3 LRP1 LRP11 LRP2 LRP2BP LRPAP1 LRRC25 LRRC37A2 LRRC38

Column: 40035_2025_485_MOESM1_ESM.pdf-73-LRRC59
Genes (24): LRRFIP1 LRRN1 LRTM1 LRTM2 LSM1 LSM8 LSP1 LTA LTA4H LTB LTBP2 LTBP3 LTBR LTO1 LUZP2 LXN LY6D LY75 LY9 LY96 LYAR LYN LYPD1 LYPD3

Column: 40035_2025_485_MOESM1_ESM.pdf-74-LYPD8
Genes (24): LYPLA2 LYSMD3 LYVE1 LYZL2 LZTFL1 M6PR MAD1L1 MAEA MAG MAGEA3 MAGED1 MAMDC2 MAMDC4 MAN1A2 MAN2B2 MANEAL MANF MANSC1 MANSC4 MAP1LC3A MAP1LC3B2 MAP2 MAP2K1 MAP2K6

Column: 40035_2025_485_MOESM1_ESM.pdf-75-MAP3K5
Genes (24): MAP4K5 MAPK13 MAPK9 MAPKAPK2 MAPRE3 MAPT MARCO MARS1 MASP1 MATN2 MATN3 MAVS MAX MB MBL2 MCAM MCEE MCEMP1 MCFD2 MCTS1 MDGA1 MDH1 MDK SAXO6

Column: 40035_2025_485_MOESM1_ESM.pdf-76-MECR
Genes (24): C1orf56 MED18 MED21 MEGF10 MEGF11 MEGF9 MELTF MEP1A MEP1B MEPE MERTK MESD MET METAP1 METAP1D METAP2 MFAP3 MFAP3L MFAP4 MFAP5 MFGE8 MGLL MGMT MIA

Column: 40035_2025_485_MOESM1_ESM.pdf-77-MICALL2
Genes (23): MIF MILR1 MINDY1 MINK1 MITD1 MKI67 MLLT1 MLN MME MMP1 MMP10 MMP12 MMP13 MMP15 MMP3 MMP7 MMP8 MMP9 MMUT MN1 MNAT1 MNDA MOCS2

Column: 40035_2025_485_MOESM1_ESM.pdf-78-MOG
Genes (23): MORC3 MORF4L1 MORF4L2 MORN4 MPHOSPH8 MPI MPIG6B MPO MPRIP MRC1 MRI1 MRPL24 MRPL28 MRPL46 MRPL52 MRPL58 MRPS16 MSLN MSMB MSR1 MSRA MST1 MSTN

Column: 40035_2025_485_MOESM1_ESM.pdf-79-MTDH
Genes (24): MTHFD2 MTHFSD MTIF3 MTPN MTR MTSS1 MTSS2 MTUS1 MUC13 MUC16 MUC2 MUCL3 MVK MXRA8 MYBPC1 MYBPC2 MYCBP2 MYDGF MYH4 MYH7B MYH9 MYL1 MYL3 MYL4

Column: 40035_2025_485_MOESM1_ESM.pdf-80-MYL6B
Genes (24): MYL11 MYO6 MYO9B MYOC MYOM1 MYOM2 MYOM3 MZB1 MZT1 NAA10 NAA80 NAAA NACC1 NADK NAGA NAGK NAGPA NAMPT NAP1L4 NAPRT NARS1 NBL1 NBN NCAM1

Column: 40035_2025_485_MOESM1_ESM.pdf-81-NCAM2
Genes (24): NCAN NCF2 NCK2 NCLN NCR1 NCR3LG1 NCS1 NDRG1 NDST1 NDUFA5 NDUFB7 NDUFS6 NEB NECAP2 NECTIN1 NECTIN2 NECTIN4 NEDD4L NEDD9 NEFL NEK7 NELL1 NELL2 NENF

Column: 40035_2025_485_MOESM1_ESM.pdf-82-NEO1
Genes (24): NEXN NFASC NFAT5 NFATC1 NFATC3 NFE2 NFIC NFKB1 NFKB2 NFKBIE NFU1 NFX1 NFYA NGF NGFR NGRN NHLRC3 NID1 NID2 NINJ1 NIT1 NIT2 NLGN1 NLGN2

Column: 40035_2025_485_MOESM1_ESM.pdf-83-NME1
Genes (24): NME3 NMI NMNAT1 NMRK2 NMT1 NOMO1 NOP56 NOS1 NOS2 NOS3 NOTCH1 NOTCH2 NOTCH3 NPC2 NPDC1 NPHS1 NPHS2 NPL NPPB NPPC NPR1 NPTN NPTX1 NPTX2

Column: 40035_2025_485_MOESM1_ESM.pdf-84-NPTXR
Genes (23): NPY NRCAM NRGN NRN1 NRP1 NRP2 NRTN NRXN3 NSFL1C NT5C NT5C1A NT5C3A NT5E NTF3 NTF4 NTRK2 NTRK3 NUB1 NUBP1 NUCB2 NUDC NUDT10 NUDT15

Column: 40035_2025_485_MOESM1_ESM.pdf-85-NUDT16
Genes (24): NUDT2 NUDT5 NUMB NUP50 NXPE4 NXPH1 NXPH3 OBP2B OCLN ODAM OFD1 OGA OGFR OGN OGT OLFM4 OLR1 OMD OMG OMP OPHN1 OPLAH OPTC ORM1

Column: 40035_2025_485_MOESM1_ESM.pdf-86-OSBPL2
Genes (24): OSCAR OSM OSMR OSTN OTOA OTUD6B OTUD7B OXCT1 OXT P4HB PACS2 PADI2 PADI4 PAEP PAFAH1B3 PAFAH2 PAG1 PAGR1 PAIP2B PAK4 PALLD PALM PALM2AKAP2 PALM3

Column: 40035_2025_485_MOESM1_ESM.pdf-87-PAM
Genes (24): PAMR1 PAPPA PARD3 PARK7 PARP1 PAXX PBK PBLD PBXIP1 PCARE PCBD1 PCBP2 PCDH1 PCDH12 PCDH17 PCDH7 PCDH9 PCDHB15 PCNA PCSK7 PCSK9 PCYT2 PDAP1 PDCD1

Column: 40035_2025_485_MOESM1_ESM.pdf-88-PDCD1LG2
Genes (24): PDCD5 PDCD6 PDCL2 PDE1C PDE4D PDE5A PDGFA PDGFB PDGFC PDGFRA PDGFRB PDIA2 PDIA3 PDIA4 PDIA5 PDLIM5 PDLIM7 PDP1 PDRG1 PDXDC1 PDZD2 PDZK1 PEAR1 PEBP1

Column: 40035_2025_485_MOESM1_ESM.pdf-89-PECAM1
Genes (24): PECR PENK PEPD PER3 PF4 PFDN2 PFDN4 PFDN6 PFKFB2 PGA4 PGD PGF PGLYRP1 PGLYRP2 PGLYRP4 PGM2 PGR PHACTR2 PHLDB1 PHLDB2 PHOSPHO1 PHYKPL PI16 PI3

Column: 40035_2025_485_MOESM1_ESM.pdf-90-PIBF1
Genes (24): PIGR PIK3AP1 PIK3IP1 PIKFYVE PILRA PILRB PINLYP PITHD1 PKD1 PKD2 PKLR PKN3 PLA2G10 PLA2G15 PLA2G1B PLA2G2A PLA2G4A PLA2G7 PLAT PLAU PLAUR PLB1 PLCB1 PLCB2

Column: 40035_2025_485_MOESM1_ESM.pdf-91-PLEKHO1
Genes (24): PLG PLIN1 PLIN3 PLPBP PLSCR3 PLTP PLXDC1 PLXDC2 PLXNA4 PLXNB2 PLXNB3 PM20D1 PMCH PMM2 PMS1 PMVK PNLIP PNLIPRP1 PNLIPRP2 PNMA1 PNMA2 PNPT1 PODXL PODXL2

Column: 40035_2025_485_MOESM1_ESM.pdf-92-POF1B
Genes (24): POLR2A POLR2F POMC PON1 PON2 PON3 POSTN PPBP PPCDC PPIB PPIE PPIF PPL PPM1A PPM1B PPM1F PPME1 PPP1CC PPP1R12A PPP1R12B PPP1R14A PPP1R14D PPP1R2 PPP1R9B

Column: 40035_2025_485_MOESM1_ESM.pdf-93-PPP2R5A
Genes (24): PPP3R1 PPT1 PPY PQBP1 PRAME PRAP1 PRC1 PRCP PRDX1 PRDX2 PRDX3 PRDX5 PRDX6 PREB PRELP PRG2 PRG3 PRKAB1 PRKAG3 PRKAR1A PRKAR2A PRKCQ PRKD2 PRKG1

Column: 40035_2025_485_MOESM1_ESM.pdf-94-PRKRA
Genes (24): PRL PRND PROC PROCR PROK1 PROS1 PRR4 PRR5 PRRT3 PRSS2 PRSS22 PRSS27 PRSS53 PRSS8 PRTFDC1 PRTG PRTN3 PRUNE2 PSAP PSAPL1 PSCA PSG1 PSIP1 PSMA1

Column: 40035_2025_485_MOESM1_ESM.pdf-95-PSMC3
Genes (24): PSMD1 PSMD5 PSMD9 PSME1 PSME2 PSMG3 PSMG4 PSPN PSRC1 PSTPIP2 PTEN PTGDS PTGES2 PTGR1 PTH PTH1R PTK7 PTN PTP4A3 PTPN1 PTPN6 PTPN9 PTPRB PTPRC

Column: 40035_2025_485_MOESM1_ESM.pdf-96-PTPRF
Genes (24): PTPRH PTPRK PTPRM PTPRN2 PTPRR PTPRS PTPRZ1 PTRHD1 PTS PTTG1 PTX3 PVALB PVR PXDNL PXN PYDC1 PYY PZP QDPR QPCT QSOX1 RAB10 RAB11FIP3 RAB27B

Column: 40035_2025_485_MOESM1_ESM.pdf-97-RAB2B
Genes (24): RAB33A RAB37 RAB39B RAB3GAP1 RAB44 RAB6A RAB6B RABEP1 RABEPK RABGAP1L RAC3 RAD23B RAD51 RALB RALY RANBP1 RANBP2 RANGAP1 RAP1A RAPGEF2 RARRES1 RARRES2 RASA1 RASGRF1

Column: 40035_2025_485_MOESM1_ESM.pdf-98-RASSF2
Genes (24): RBFOX3 RBKS RBM17 RBM19 RBM25 RBP1 RBP2 RBP5 RBP7 RBPMS RBPMS2 RCC1 RCOR1 RECK REEP4 REG1A REG1B REG3A REG3G REG4 RELB RELT REN REPS1

Column: 40035_2025_485_MOESM1_ESM.pdf-99-REST
Genes (24): RET RETN REXO2 RFC4 RGCC RGL2 RGMA RGMB RGS10 RGS8 RHOC RICTOR RIDA RILP RILPL2 RIPK4 RLN1 RLN2 RNASE1 RNASE10 RNASE3 RNASE4 RNASE6 RNASEH2A

Column: 40035_2025_485_MOESM1_ESM.pdf-100-RNASET2
Genes (24): RNF149 RNF168 RNF31 RNF4 RNF41 RNF43 RNF5 ROBO1 ROBO2 ROBO4 ROR1 RP2 RPA2 RPE RPGR RPL14 RPS10 RRAS RRM2 RRM2B RRP15 RSPO1 RSPO3 RTBDN

Column: 40035_2025_485_MOESM1_ESM.pdf-101-RTKN2
Genes (24): C1orf116 RTN4IP1 RTN4R RUVBL1 RWDD1 RYR1 S100A11 S100A12 S100A13 S100A14 S100A16 S100A3 S100A4 S100G S100P SAA4 SAFB2 SAG SAMD9L SAP18 SART1 SAT1 SAT2 SATB1

Column: 40035_2025_485_MOESM1_ESM.pdf-102-SBSN
Genes (24): SCAMP3 SCARA5 SCARB1 SCARB2 SCARF1 SCARF2 SCG2 SCG3 SCGB1A1 SCGB2A2 SCGB3A1 SCGB3A2 SCGN SCIN SCLY SCN2A SCN2B SCN3A SCN3B SCN4B SCP2 SCPEP1 SCRG1 SCRIB

Column: 40035_2025_485_MOESM1_ESM.pdf-103-SCRN1
Genes (24): SCT SDC1 SDC4 SDCCAG8 SDHB SDK2 SEC31A SEL1L SELE SELENOP SELL SELP SELPLG SEMA3F SEMA3G SEMA4C SEMA4D SEMA6C SEMA7A SEPTIN3 SEPTIN7 SEPTIN8 SEPTIN9 SERPINA1

Column: 40035_2025_485_MOESM1_ESM.pdf-104-SERPINA11
Genes (24): SERPINA12 SERPINA3 SERPINA4 SERPINA5 SERPINA6 SERPINA7 SERPINA9 SERPINB1 SERPINB5 SERPINB6 SERPINB8 SERPINB9 SERPINC1 SERPIND1 SERPINE1 SERPINE2 SERPINF1 SERPINF2 SERPING1 SERPINH1 SERPINI1 SERPINI2 SESTD1 SETMAR

Column: 40035_2025_485_MOESM1_ESM.pdf-105-SEZ6
Genes (24): SEZ6L SEZ6L2 SF3B4 SFRP1 SFRP4 SFTPA1 SFTPA2 SFTPD SGSH SH2B3 SH2D1A SH3BGRL2 SH3BP1 SH3GL3 SH3GLB2 SHBG SHC1 SHD SHH SHISA5 SHMT1 SHPK SIAE SIGLEC1

Column: 40035_2025_485_MOESM1_ESM.pdf-106-SIGLEC10
Genes (24): SIGLEC15 SIGLEC5 SIGLEC6 SIGLEC7 SIGLEC8 SIGLEC9 SIL1 SIRPA SIRPB1 SIRT1 SIRT2 SIRT5 SIT1 SKAP1 SKAP2 SKIC2 SLA2 SLAMF1 SLAMF6 SLAMF7 SLAMF8 SLC12A2 SLC13A1 SLC16A1

Column: 40035_2025_485_MOESM1_ESM.pdf-107-SLC1A4
Genes (24): NHERF1 NHERF2 SLC27A4 SLC28A1 SLC34A3 SLC39A14 SLC39A5 SLC44A4 SLC4A1 SLC51B SLIRP SLIT2 SLITRK1 SLITRK2 SLITRK6 SLK SLMAP SLURP1 SMAD1 SMAD2 SMAD3 SMAD5 SMARCA2 SMC3

Column: 40035_2025_485_MOESM1_ESM.pdf-108-SMNDC1
Genes (24): SMOC1 SMOC2 SMPD1 SMPD3 SMPDL3A SMPDL3B SMS SMTN SNAP23 SNAP25 SNAP29 SNAPIN SNCA SNCG SNED1 SNRPB2 SNU13 SNX15 SNX18 SNX2 SNX5 SNX9 SOD1 SOD2

Column: 40035_2025_485_MOESM1_ESM.pdf-109-SOD3
Genes (24): CA5B SORBS1 SORCS2 SORD SORT1 SOST SOWAHA SOX2 SOX9 SPAG1 SPARC SPARCL1 SPART SPESP1 SPINK1 SPINK2 SPINK4 SPINK5 SPINK6 SPINK8 SPINT1 SPINT2 SPINT3 SPOCK1

Column: 40035_2025_485_MOESM1_ESM.pdf-110-SPON1
Genes (24): SPON2 SPP1 SPRED2 SPRING1 SPRR1B SPRR3 SPRY2 SPTBN2 SPTLC1 SRC SRP14 SRPK2 SRPX SSB SSBP1 SSC4D SSC5D SSH3 SSNA1 ST13 ST3GAL1 ST6GAL1 ST8SIA1 STAB2

Column: 40035_2025_485_MOESM1_ESM.pdf-111-STAM
Genes (24): STAMBP STAT2 STAT5B STAU1 STC1 STC2 STEAP4 STIP1 STK11 STK24 STK4 STOML2 STX16 STX1B STX3 STX4 STX5 STX6 STX7 STX8 STXBP1 STXBP3 SUGP1 SUGT1

Column: 40035_2025_485_MOESM1_ESM.pdf-112-SULT1A1
Genes (24): SULT2A1 SUMF1 SUMF2 SUOX SUSD1 SUSD2 SUSD4 SUSD5 SV2A SWAP70 SYAP1 SYNGAP1 SYT1 SYTL4 TAB2 TACC3 TACSTD2 TADA3 TAFA5 TAGLN3 TALDO1 TANK TAP1 TARBP2

Column: 40035_2025_485_MOESM1_ESM.pdf-113-TARM1
Genes (24): CRIPTO TARS1 TAX1BP1 TBC1D17 TBC1D23 TBC1D5 TBCA TBCB TBCC TBL1X TBR1 TCL1A TCL1B TCN1 TCN2 TCOF1 TCP11 TCTN3 TDO2 TDP1 TDRKH TEF TEK TERF1

Column: 40035_2025_485_MOESM1_ESM.pdf-114-TET2
Genes (24): CIMIP4 TEX101 TF TFAP2A TFF1 TFF2 TFF3 TFPI TFPI2 TFRC TG TGFA TGFB1 TGFB2 TGFBI TGFBR1 TGFBR2 TGFBR3 TGM2 TGOLN2 THAP12 THBD THBS2 THBS4

Column: 40035_2025_485_MOESM1_ESM.pdf-115-THOP1
Genes (24): THPO THRAP3 THSD1 THTPA THY1 TIA1 TIE1 TIGAR TIGIT TIMD4 TIMM10 TIMM8A TIMP1 TIMP2 TIMP3 TIMP4 TINAGL1 TJAP1 TJP3 TK1 TLR1 TLR2 TLR3 TLR4

Column: 40035_2025_485_MOESM1_ESM.pdf-116-TMCO5A
Genes (24): TIPE2 TMED1 TMED10 TMED4 TMED8 TMEM106A TMEM132A TMEM25 TMOD4 TMPRSS11B TMPRSS11D TMPRSS15 TMPRSS5 TMSB10 TNC TNF TNFAIP2 TNFAIP8 TNFRSF10A TNFRSF10B TNFRSF10C TNFRSF11A TNFRSF11B TNFRSF12A

Column: 40035_2025_485_MOESM1_ESM.pdf-117-TNFRSF13B
Genes (24): TNFRSF13C TNFRSF14 TNFRSF17 TNFRSF19 TNFRSF1A TNFRSF1B TNFRSF21 TNFRSF4 TNFRSF6B TNFRSF8 TNFRSF9 TNFSF10 TNFSF11 TNFSF12 TNFSF13 TNFSF13B TNFSF14 TNFSF8 TNIP1 TNN TNNI3 TNPO1 TNR TNXB

Column: 40035_2025_485_MOESM1_ESM.pdf-118-TOMM20
Genes (24): TOP1 TOP1MT TOP2B TOR1AIP1 TP53 TP53BP1 TP53I3 TP53INP1 TP73 TPBGL TPD52L2 TPK1 TPM3 TPMT TPP1 TPPP2 TPPP3 TPR TPRKB TPSAB1 TPSD1 TPSG1 TPT1 TRAF2

Column: 40035_2025_485_MOESM1_ESM.pdf-119-TRAF3
Genes (24): TRAF3IP2 TRDMT1 TREH TREM2 TREML1 TREML2 TRIAP1 TRIM21 TRIM24 TRIM25 TRIM26 TRIM40 TRIM5 TRIM58 TRPV3 TSC1 TSC22D1 TSHB TSLP TSNAX TSPAN1 TSPAN15 TSPAN7 TSPAN8

Column: 40035_2025_485_MOESM1_ESM.pdf-120-TSPYL1
Genes (24): TST TTF2 TTN TTR TUBB3 TWF2 TXK TXLNA TXN TXNDC15 TXNDC5 TXNDC9 TXNL1 TXNRD1 TYMP TYRO3 TYRP1 UBAC1 UBE2B UBE2L6 UBE2Z UBQLN3 UBXN1 UFD1

Column: 40035_2025_485_MOESM1_ESM.pdf-121-UGDH
Genes (24): UHRF2 ULBP2 UMOD UNC5D UNC79 UNG UPB1 UPK3A UPK3BL1 UROD UROS USO1 USP25 USP28 USP47 USP8 UXS1 VAMP5 VAMP8 VASH1 VASN VASP VAT1 VAV3

Column: 40035_2025_485_MOESM1_ESM.pdf-122-VCAM1
Genes (24): VCAN VCPKMT VEGFA VEGFB VEGFC VEGFD VGF VIM VIPR1 VIT VMO1 VNN1 VNN2 VPS28 VPS37A VPS4B VPS53 VSIG10 VSIG10L VSIG2 VSIG4 VSIR VSNL1 VSTM1

Column: 40035_2025_485_MOESM1_ESM.pdf-123-VSTM2B
Genes (24): VSTM2L VTA1 VTCN1 VTI1A VWA1 VWA5A VWC2 VWC2L VWF WARS1 WAS WASF1 WASF3 WASHC3 WASL WDR46 WFDC1 WFDC12 WFDC2 WFIKKN1 WFIKKN2 WIF1 WNT9A WWP2

Column: 40035_2025_485_MOESM1_ESM.pdf-124-XCL1
Genes (24): XG XIAP XPNPEP2 XRCC4 YAP1 YARS1 YES1 YJU2 YOD1 YTHDF3 YWHAQ YY1 ZBP1 ZBTB16 ZBTB17 ZCCHC8 ZFYVE19 ZHX2 ZNF174 ZNF75D ZNF830 ZNRD2 ZNRF4 ZP3

Column: 40035_2025_485_MOESM1_ESM.pdf-125-Proteins
Genes (23): ATRAID CCN5 CD109 CD276 CHRDL1 COL4A1 COL6A3 EDA2R ELN GDF15 GFAP ICAM5 IL18R1 LECT2 NEFL PTK7 RNASE1 RNASE6 SCARA5 TNFRSF10A TNFRSF12A XCL1 XG

Column: 40035_2025_485_MOESM1_ESM.pdf-126-TNFRSF10B
Genes (24): BST2 CCDC80 CHRDL1 COL6A3 CPA4 CTHRC1 DIPK2B FBLN2 FGF23 GFAP GUCY2C KLK3 LAMP1 NTRK2 PRSS22 PTPRH RNASET2 SFRP4 SLC39A14 SMOC2 TIMP2 TNFRSF4 TNXB ULBP2

Column: 40035_2025_485_MOESM1_ESM.pdf-127-SDC1
Genes (6): CNGB3 CSPG5 GUCY2C KLK3 NT5C1A SLC39A14
